Paper: PMC8076285
Source: Rummagene, which extracts columns of genes from supplementary tables. Genes are given as human symbols even where the study used another organism, and not in the table's order.

Column: 41598_2021_87813_MOESM1_ESM.docx-0-Gene
Caption: system (Applied Biosystems, Foster city, CA, USA). The primer sequences used for qRT-PCR (Table **S1**)  Supplementary Information
Genes (8): MMP13, MINDY4, AR, TRPV4, MMP3, P2RX7, SLC5A3, ASIC1
